Gene lists read by software from the paper's tables and supplementary files (Rummagene). Names were converted to human gene symbols, whatever the organism studied; row order is not kept.

Genes (10): ALDH1A1 AURKA COL1A2 CXCL1 CXCL12 GCG MMP1 PRKACB TIMP1 UBE2C
Column: 41598_2021_Article_3395.nxml--Gene_symbol
Caption: DEGs were TIMP1, CXCL1, COL1A2, MMP1, AURKA, UBE2C, CXCL12, TOP2A, ALDH1A1 and PRKACB (Table **5**)  The Top 10 in network string_interactions.tsv ranked by Degree methodTIMP1CXCL12CXCL1COL1A2AURKAMMP1GCGUBE2CALDH1A1PRKACB

Paper: PMC8671463
